Paper: PMC9538974 (part 6 of 7)
Gene lists read by software from the paper's tables and supplementary files (Rummagene). Names were converted to human gene symbols, whatever the organism studied; row order is not kept.

Column: JCB_202111137_TableS2.xlsx-NAD_Downregulated_genes_GO_BP-Unnamed_19
Genes (41): ACAN ACTB ACTG1 ANGPT1 BCL2 CAV1 CDC42EP1 CDK6 DLG2 EFNA5 ELANE FAM107A FLNA FLRT3 GBP1 GSN HAS2 IGF1 JAM3 LOXL2 MUC1 MYADM MYL9 NLGN1 PDE5A PDGFRA PHLDB2 PIK3R1 PLPP3 PLXNB1 PLXND1 PTK2B RPL19 RPS23 SEMA3E SFRP1 SORBS3 THBS1 TPM1 UBA52 VCL

Column: JCB_202111137_TableS2.xlsx-NAD_Downregulated_genes_GO_BP-Unnamed_20
Genes (42): ACTB CAV1 COL3A1 COMP ELANE FLNA FLRT3 GBP1 GPM6B GSN HAS2 IGF1 INHBB JAM3 LAMB1 LEP MYO1C NFASC NLGN1 NRCAM PALLD PARVA PDE5A PDGFRA PGM5 PHLDB2 PIK3R1 PLXND1 PTK2B RPL10A RPL18A RPS15 S100A10 SEMA3E SFRP1 SORBS3 SSPN STAT5B THBS1 TNIP1 TPM1 ZYX

Column: JCB_202111137_TableS2.xlsx-NAD_Downregulated_genes_GO_BP-Unnamed_21
Genes (44): ANGPT1 ASS1 CACNB2 CAV1 CDC42EP1 COL3A1 COMP CORO1C DLG2 ELANE FBN1 FLRT3 GBP1 GSN HAS2 INHBB JAM3 LAMA2 LAMB1 LEP LGALS1 MUC1 MYADM MYO1C NLGN1 NPY2R NRCAM PARVA PDE5A PDGFRA PHLDB2 PRKG1 PTK2B RPL10 RPL35A RPL39 SEMA3E SFRP1 SPTBN4 STAT5B THBS1 TPM1 VCL ZNF703

Column: JCB_202111137_TableS2.xlsx-NAD_Downregulated_genes_GO_BP-Unnamed_22
Genes (47): ACTB ACTG1 ANGPT1 ARHGDIB CLIP3 COMP CORO1C DLG2 EFNA5 ELANE FAM107A FAT4 FLNA FLRT3 GBP1 IGF1 INHBB JAM2 JAM3 LAMA2 LAMB1 MUC1 MYL9 NLGN1 NRCAM PALLD PARVA PDE5A PDGFRA PHLDB2 PLPP3 PLXNB1 PLXND1 PRKN PTK2B RPL19 RPL29 RPL3 SEMA3E SFRP1 SORBS3 STAT5B THBS1 TNIP1 TPM1 VIM ZYX

Column: JCB_202111137_TableS2.xlsx-NAD_Downregulated_genes_GO_BP-Unnamed_23
Genes (45): ANGPT1 ASS1 COL12A1 COL3A1 COL8A1 COMP CORO1C DLG2 DMD EFNA5 ELANE FAM107A FAT4 FLRT3 GBP1 GSN HAS2 IGF1 ITGA8 ITGA9 JAM3 LEP MUC1 MYO1C NEXN NRCAM PALLD PARVA PDE5A PDGFRA PHLDB2 PLXNB1 PRKG1 PTK2B RPL18A RPL8 RPS14 SEMA3E SFRP1 SMAD6 SPTBN4 SSPN THBS1 TPM1 WASF2

Column: JCB_202111137_TableS2.xlsx-NAD_Downregulated_genes_GO_BP-Unnamed_24
Genes (45): ANGPT1 ARHGDIB CACNB2 CDK6 COL3A1 COL6A3 COL7A1 COL8A1 EEF2 EFNA5 ELANE FAM107A FBN1 GPM6B HAS2 IGF1 INHBB JAM3 LAMA2 LEP LOXL2 MET MYO1C NEXN NPY2R PARVA PDE5A PDGFRA PHLDB2 PLPP3 PLXNA4 PLXND1 PRKN PTK2B RPL12 RPL39 RPL9 SEMA3E SFRP1 SPTBN4 STAT5B THBS1 TNC TPM1 VCL

Column: JCB_202111137_TableS2.xlsx-NAD_Downregulated_genes_GO_BP-Unnamed_25
Genes (49): ALCAM ANGPT1 ARHGDIB ASS1 COL3A1 CORO1C CSPG4 EFNA5 EHD2 ELANE EVL FAM107A FAT4 FBN1 FSTL3 HAS2 IGF1 JAM3 LAMA2 LEP MYLK NDNF NRCAM PALLD PARVA PDGFRA PHLDB2 PLPP3 PLXNA4 PLXND1 PRKG1 PRKN PTK2B RPL15 RPL29 RPS5 SEMA3E SFRP1 SMAD6 STAT5B TFDP2 THBS1 TNXB VCL VIM VIT WASF2 ZNF703 ZYX

Column: JCB_202111137_TableS2.xlsx-NAD_Downregulated_genes_GO_BP-Unnamed_26
Genes (46): ANGPT1 ANXA6 ARPIN AXIN2 CDC42EP1 CHL1 COL3A1 COL6A3 CORO1C DMD EFNA5 EIF2D ELANE FAM107A FAT4 FBLN5 HAS2 IGF1 INHBB ITGA8 LEP LOXL2 LRP4 MET NPY2R NRCAM PDGFRA PEAK1 PHLDB2 PLPP3 PLXNA4 PLXNB1 PLXND1 PRKD1 PRKG1 RPL18 RPL8 SEMA3E SFRP1 SMAD6 STAT5B THBS1 TNIP1 TPM1 VCL WASF2

Column: JCB_202111137_TableS2.xlsx-NAD_Downregulated_genes_GO_BP-Unnamed_27
Genes (46): ACTG1 ANGPT1 ARHGDIB ASAP3 ASS1 AXIN2 CDK6 CHL1 COL12A1 COL3A1 COMP EEF2 EFNA5 EIF3D EVL FAM107A FLRT3 GPM6B IGF1 ITGA8 LAMB1 LEP MET NDNF NDST1 NEXN NRCAM PALLD PCSK5 PDGFRA PHLDB2 PLPP3 PLXND1 PRKG1 RPL31 RPL9 SEMA3E SFRP1 SGCD SMAD6 SPON2 STAT5B TGFB1I1 THBS1 TNIP1 TPM1

Column: JCB_202111137_TableS2.xlsx-NAD_Downregulated_genes_GO_BP-Unnamed_28
Genes (51): ALCAM ANGPT1 ARPIN ASS1 ATP2B4 CAV2 CDC42EP1 COL12A1 COL3A1 COL7A1 COL8A1 COMP CORO1C EFNA5 EIF3F EVL FLRT3 GPD1L GPM6B IGF1 IL7 INHBB JAM3 LEP LGALS1 LOXL2 NDNF NDST1 NPY2R NRCAM PALLD PCSK5 PDGFRA PGM5 PLXNB1 PLXND1 PRKD1 PRKG1 RPL15 RPL32 SCIN SEMA3E SFRP1 SPON2 STAT5B TGFB1I1 TNIP1 TPM1 VCL WASF2 ZNF703

Column: JCB_202111137_TableS2.xlsx-NAD_Downregulated_genes_GO_BP-Unnamed_29
Genes (49): ALCAM ANGPT1 ARPIN ASAP3 CACNA1C CDC42EP1 COL3A1 COL7A1 COL8A1 CORO1C EFNA5 EIF3L ELN FBN1 FLRT3 FSTL3 IGF1 INHBB ITGA8 LEP LGALS1 LMNA LOXL2 MET MUC1 NDNF NDST1 NEXN NRCAM NTNG2 PARVA PDGFRA PDLIM7 PEAK1 PHLDB2 PLPP3 PLXNB1 PRKG1 RPL18 RPL41 SFRP1 SORBS3 TGFB1I1 TNC TNXB TPM1 VCL VSIR ZNF703

Column: JCB_202111137_TableS2.xlsx-NAD_Downregulated_genes_GO_BP-Unnamed_30
Genes (53): CNTNAP1 COL12A1 COL3A1 COL8A1 COMP CORO1C DPYSL3 EFNA5 EIF2D EIF3G FAM107A FGF7 FLRT3 FSTL3 HGF IGF1 INHBB ITGA8 JAM3 LAMA2 LMOD1 LOXL2 LOXL3 MDGA1 MUC1 MYLK MYO1C NAV3 NDNF NEXN NTNG1 NTNG2 PARVA PEAR1 PHLDB2 PLPP3 PLXNA4 PLXNB1 PLXND1 PRELP PRKG1 RPL31 SEMA3E SFRP1 SIX1 SMAD6 SORBS3 SSH3 VCL VIT WARS2 ZNF703 ZYX

Column: JCB_202111137_TableS2.xlsx-NAD_Downregulated_genes_GO_BP-Unnamed_31
Genes (58): ACTG1 ANXA6 ARHGDIB ASAP3 CAV2 CDK6 CNTNAP2 COL12A1 COL1A2 COL3A1 COL6A3 COL7A1 COL8A1 COMP CORO1C CSPG4 EFNA5 EIF3D EXOC4 FAM107A FBLN5 GPM6B HAS2 INHBB ITGA9 JAM3 LAMB1 LEP LGALS1 LOX MAGI2 MYO1C NDNF NPY2R NRCAM NTNG1 PALLD PCSK5 PDGFRA PLPP3 PLXNA4 PLXNB1 PLXND1 RACK1 RAP2A RPL32 RXRA SCIN SFRP1 SORBS3 SPTBN4 SSH2 TGFB1I1 TPM1 TPM4 WASF2 ZFP36L2 ZYX

Column: JCB_202111137_TableS2.xlsx-NAD_Downregulated_genes_GO_BP-Unnamed_32
Genes (56): ACTG1 ARHGDIB CDC42EP1 CDC42EP5 CDK6 CHL1 CLIP3 COL3A1 COL7A1 COL8A1 COMP DAB2IP EFNA5 EIF3F EIF3H ELN FAT4 FBN1 FLRT3 HDAC5 INHBB LAMA2 LEP LGALS1 LOX LOXL2 LOXL3 LRP4 MAGI2 MUC1 MYO1C NRCAM NTNG2 PARVA PDGFRA PEAK1 PLPP3 PLXNA4 PLXNB1 PRKD1 PRKG1 PRKN RACK1 RPL41 SCIN SFRP1 SGCD SIX1 SPTBN4 TGFBR3 TNC TPM2 VIT VSIR WARS2 ZNF703

Column: JCB_202111137_TableS2.xlsx-NAD_Downregulated_genes_GO_BP-Unnamed_33
Genes (61): ADAMTS1 ADD1 C1QTNF1 CAV1 CDC42EP1 CDK6 CNN1 COL12A1 COL16A1 COL1A2 COL3A1 COL6A3 CORO1C CSPG4 EFNA5 EIF3L ELN FAM107A FAT4 FBN1 FLRT3 GLUL GPD1L HDAC7 HGF IL7 ITGA9 JAM3 LGALS1 LIMS2 LRP4 MET MUC1 MYLK MYO10 NCAM2 NDNF NEXN NTNG1 PDGFRA PGM5 PHLDB2 PLXNA4 PLXNB1 PLXND1 PRKN RACK1 RPS27A SDK1 SFRP1 SMAD6 SORBS3 SPTBN4 SSH3 STAT5B TNC VIM VIT WASF2 ZNF703 ZYX

Column: JCB_202111137_TableS2.xlsx-NAD_Downregulated_genes_GO_BP-Unnamed_34
Genes (59): ACTG1 ARHGDIB ASS1 AXIN2 CACNA1C CAMK2D CHL1 CNTNAP1 COL6A3 COMP CORO1C EEF2K EFNA5 EIF3G FAT4 FBN1 FSTL3 GPM6B HSPG2 IGFBP3 LAMB1 LEP LIMS2 LMOD1 LOX LOXL3 LRFN4 MAGI2 MET MYADM NID1 NPY2R NRCAM NTRK2 PALLD PALM PDGFRA PLXNA4 PLXNB1 PRKD1 PRKN RACK1 RAP2A SFRP1 SLIT3 SMAD6 SORBS3 SPON2 SPTBN4 SSH2 SSH3 SUN2 TGFBR3 TMEM8B TNC UBA52 VSIR WARS2 ZYX

Column: JCB_202111137_TableS2.xlsx-NAD_Downregulated_genes_GO_BP-Unnamed_35
Genes (63): ALCAM ANXA6 ARHGDIB BTG1 CDC42EP1 CDC42EP5 CFL2 COL16A1 COL3A1 COL8A1 COMP CORO1C CSPG4 DPT ECM2 EFNA5 EIF3H EVL FBN1 FLRT3 GLUL GPM6B GSN IL7 INHBB LAMA2 LEP LGALS1 LMOD1 LOX LRP4 MAGI2 MDGA1 MYO1C NANOS1 NEXN NPR1 NTNG2 OPHN1 PCSK5 PEAK1 PHLDB2 PRKG1 PRKN RACK1 RFLNA RPS15 SDK1 SFRP1 SGCD SIDT2 SMAD6 SNTA1 SPON2 SPTBN4 SSH2 SYNE2 TGFB1I1 TNC VCL WASF2 ZFP36L2 ZNF703

Column: JCB_202111137_TableS2.xlsx-NAD_Downregulated_genes_GO_BP-Unnamed_36
Genes (61): ACAN ACTG1 ADD1 ALCAM ARPIN AXIN2 CCDC80 CDC42EP5 COMP CORO1C EEF2 EEF2K ELN EVL FAM107A FAT4 FBLN5 FBN1 FGF7 HSPG2 IGFBP3 IL7 ITGA8 KCND3 LAMB1 LEP LOXL3 MET MYL9 MYO10 MYO1C NDNF NDST1 NPY2R NRCAM OPHN1 PALLD PLEKHF1 PLEKHG2 PLXNA4 PLXND1 PRKD1 PRKG1 PRKN RACK1 RPL23 S100A10 SCIN SMAD6 SORBS3 SPON2 SPTBN4 SYNE3 TENM2 TFDP2 TPM4 VEGFC VSIR WASF2 ZFP36L2 ZYX

Column: JCB_202111137_TableS2.xlsx-NAD_Downregulated_genes_GO_BP-Unnamed_37
Genes (57): ADD1 ALCAM AMOT ARHGAP28 ARHGDIB C1QTNF1 CACNA1C CAT CHL1 CLIP3 COL12A1 COL16A1 COL3A1 CORO1C CSPG4 DIXDC1 DPT EEF2 EVL FAM107A FAT4 FBLN2 FBN1 FLRT3 FSTL3 GLUL GPM6B IL16 IL7 LAMA2 LGALS1 LIMS2 LMOD1 LOXL2 LOXL3 LRP4 MYL6 MYO1C NDST1 NLGN1 OPHN1 PDLIM7 PEAK1 PGM5 PRKD1 RAP2A RFLNA RFTN1 RPL10 RWDD1 SAMHD1 SGCD SMAD6 TGFB1I1 TPM2 VCAN VEGFD

Column: JCB_202111137_TableS2.xlsx-NAD_Downregulated_genes_GO_BP-Unnamed_38
Genes (57): ADGRA2 AMOTL2 ARHGDIB ARHGEF10L ARPIN ASAP3 CACNA1G CAV2 CDC42EP1 CDK6 CFL2 CNN1 CNTNAP1 COL16A1 COL7A1 DCLK1 EEF1A1 EEF2K EFNA5 EXOC4 FBLN5 FGF7 FGFR2 FLNB FSTL3 GBP1 GPM6B HSPG2 IFT52 IL7 ITGA8 LGALS1 LIMS2 LMOD1 MAGI2 MET NEXN NPR1 OMD PCSK5 PDLIM7 PEAR1 PLEKHA2 PLXNA4 PLXNB1 PRKD1 PRKG1 RACK1 RPS6 SIX1 SMAD6 SPTBN4 TENM2 TGFB1I1 TNC TNXB VIM

Column: JCB_202111137_TableS2.xlsx-NAD_Downregulated_genes_GO_BP-Unnamed_39
Genes (58): ACTA2 ACTG1 ANGPT4 AXIN2 C1QTNF1 CAMK2D CFL2 CHL1 CLIP3 CNTNAP1 COL11A1 COL12A1 COL16A1 COL8A1 CSRP1 DCLK1 DIXDC1 DPT ELN FAM107A FGFR2 FSTL3 IL7 ITGA8 LAMB1 LEP LGALS1 LIMS2 LRFN5 MAGI2 MDGA1 MUC1 MYO1C NDST1 NID1 NPR1 NPY2R NTRK2 OPHN1 PC PLEKHG2 PLXNA4 PLXNB1 PRKD1 PRKN PTK2B RBMS3 RECK RPS3A SCIN SDK1 SIX1 SORBS3 SYNPO2 TFDP2 TGFB1I1 WARS2 WASF2

Column: JCB_202111137_TableS2.xlsx-NAD_Downregulated_genes_GO_BP-Unnamed_40
Genes (66): AMOT ANGPT1 APBB2 ARHGAP28 ARHGDIB ASAP3 ATP2B4 AXIN2 C1QTNF1 CDK6 CLIP3 CNOT12 CNTNAP1 CNTNAP2 COL7A1 CSPG4 DAB2IP DHRS3 DSTN ECM2 EEF2K EHD2 ELN EXOC4 FSTL3 HGF HSPB6 IDH2 IL7 JAM2 LGALS1 LMOD1 LRFN4 LRP4 MAGI2 MYO1C NDST1 NEXN NFATC4 NPR1 NTRK2 OPHN1 PDGFRA PEAK1 PGM5 PLXND1 PRKN PRRX1 RACK1 RBFOX2 RFLNA RPS9 SDK1 SMAD6 SNTA1 SORBS3 SPON2 TFDP2 TGFB1I1 TNC VCL VEGFC VIM WASF2 ZFP36L2 ZNF703

Column: JCB_202111137_TableS2.xlsx-NAD_Downregulated_genes_GO_BP-Unnamed_41
Genes (61): ALCAM AMOTL2 APBB2 ARHGEF10L AXIN2 C5 CACNA1C CCDC80 CFL2 CNTNAP2 COL11A1 COL16A1 COL5A2 CRYAB DHRS3 DOCK10 EFNA5 EHD2 EVL FAM107A FAT4 FGF7 HGF HSPG2 IGFBP3 IL7 KCND3 LAMB1 LIMS2 LOXL3 LRP4 MAGI2 MDGA1 MET MYO1C NAV3 NDNF NPY2R PALM PEAR1 PLEKHG2 PLXND1 PRKD1 RACK1 RAP2A RPS4X SEMA3E SETMAR SLC44A2 SMAD6 SPON2 SPTBN4 TFDP2 TNXB VEGFC VIM VIT VSIR WASF2 ZFP36L2 ZNF703

Column: JCB_202111137_TableS2.xlsx-NAD_Downregulated_genes_GO_BP-Unnamed_42
Genes (60): ALCAM AMOT ARHGAP28 ARPIN AXIN2 BMPER C1QTNF1 CAV2 CLIP3 CMTM3 COL6A3 EFNA5 EVL FAT4 FBLN2 FBN2 FSTL3 GLUL GPM6B IDH2 IL7 ITGA8 LAMA2 LEP LRP4 MAGI2 MATN3 MET MYL6 MYO1C MYOF NDST1 NPR1 NRCAM NTNG2 NTRK2 PABPC4 PCSK5 PLXNB1 PRKD1 PRKN RACK1 RBFOX2 RPS2 SAMHD1 SCIN SCUBE1 SIX1 SLIT3 SORBS3 SPON2 SPTBN4 SSH3 STAT5A SYNPO2 TPM1 VEGFC VIM VSIR ZNF703

Column: JCB_202111137_TableS2.xlsx-NAD_Downregulated_genes_GO_BP-Unnamed_43
Genes (56): ADM AMOT AMOTL2 ARHGEF10L ASPA AXIN2 BTG1 C1QTNF1 CACNA1C CACNA1G CDC42EP1 CLIP3 CNTNAP1 COL21A1 CSPG4 CYTH3 DAB2IP DOK1 DSTN EEF2K EHD2 ELN EVL FGF7 FGFR2 FLRT3 GPM6B HNMT HSPG2 LAMA2 LGALS1 LIMS2 LMNA MAGI2 MAP2K6 NTNG1 NTNG2 PARVA PBX1 PDLIM7 PLXNA4 PRKN RAP2A RECK RPL3 SLIT3 SSH2 TRARG1 VCL VEGFD VIM VIT VSIR WARS2 WASF2 ZFP36L2

Column: JCB_202111137_TableS2.xlsx-NAD_Downregulated_genes_GO_BP-Unnamed_44
Genes (60): ACTA2 ACTG1 ADAMTS7 ADD1 ALCAM APCDD1 ARPIN AXIN2 C1QTNF1 CAV2 CDC42EP5 CDK6 CNOT12 COL16A1 COL3A1 CRYAB CSPG4 DAB2IP DCLK1 DOK1 DPYSL3 EHD2 EVL FBN1 GAPDH GFRA1 HGF IL16 JAM3 KCNMA1 LGALS1 LOX MAGI2 MET MXRA8 MYLK MYO1C NFATC4 NPR1 NPY2R NTNG1 NUDT16 PALM PARD3B PLEKHF1 PLXNA4 PLXND1 PRKD1 PRKN RACK1 RECK RPS14 SIX1 SMAD6 SMARCD3 SPTBN4 SSH3 SYNPO2 THRA TNC

Column: JCB_202111137_TableS2.xlsx-NAD_Downregulated_genes_GO_BP-Unnamed_45
Genes (58): ADAMTS1 ADD1 AGTR1 ASPN AXIN2 CACNB2 CDC42EP1 CNTNAP1 COL11A1 COL1A2 COL5A2 COL7A1 DAB2IP DCLK1 DIXDC1 DPYSL3 EPHB6 FAT4 GFRA1 GLUL HGF HSPB6 IDH2 IFT52 IMPDH2 LDB2 LRP4 MAGI2 MYL5 MYO1C NDNF NDST1 NID1 NRCAM NTRK2 PALM PDE1A PEAK1 PGM5 PRKD1 PRKN RACK1 RAP2A RPL12 SDK1 SFRP1 SIX1 SSH2 SYNE2 TGFB1I1 TMEM100 TNC TPM4 TRARG1 UNG VIM WASF2 ZNF703

Column: JCB_202111137_TableS2.xlsx-NAD_Downregulated_genes_GO_BP-Unnamed_46
Genes (62): ACTG1 ADGRA2 ADM ASAP3 ATP2B4 BCAT2 CALD1 CAMLG CDC42EP5 CDHR3 CLIP3 CNTNAP2 COL16A1 COL1A2 CRYAB DAB2IP DIXDC1 DSTN ECM2 EEF2K EPHB6 EVL FBN2 FEZ2 FGFR2 FLRT3 GLUL HGF HSPG2 IL7 JAM2 KANK2 LMOD1 LOX LOXL2 LRP4 MAGI2 MET NPR1 NTRK2 PALM PDE1A PHLDB2 PRKD1 PRKN RACK1 RECK RPS5 SAV1 SDK1 SIDT2 SIX1 SMAD6 SPTBN4 SYNE3 TENM2 TGFBR3 UNG VEGFC VIM VSIR WWOX

Column: JCB_202111137_TableS2.xlsx-NAD_Downregulated_genes_GO_BP-Unnamed_47
Genes (57): ADD1 ADGRA2 AGTR1 AMOT APBB2 ARPIN AXIN2 C1QTNF1 CCDC80 CDHR3 CDK6 CFL2 CLIP3 CNTNAP1 COL11A1 COL1A2 COL3A1 DAB2IP DHRS3 DMD EEF2K ENAH EVL FAT4 FEZ2 FGFR2 FLNB GAPDH GLUL HDAC5 HDAC7 HNMT HSPG2 KLF15 LOX LRP4 MGP MYLK MYO1C NCAM2 NPR1 NTRK2 NUDT16 PALLD PDE1A PRKD1 PRKN RAP2A RPS16 SMARCD3 TENM2 TFDP2 TGFB1I1 TNFRSF11B TPM2 VIM WASF2

Column: JCB_202111137_TableS2.xlsx-NAD_Downregulated_genes_GO_BP-Unnamed_48
Genes (61): ADD1 ADM AMOT ANGPT4 ANXA6 APBB2 APLN AXIN2 BMPER CNTNAP2 COL1A2 CORO1C DIXDC1 DOCK10 DPYSL3 EEF2K ENAH FBLN2 FGF7 GAPDH HDAC5 HDAC7 HGF IDH2 ITGA8 LGALS1 LMOD1 LOX LOXL3 LRP4 MARCKS MDGA1 MET MYO1C MYOF NCAM2 NDNF NDST1 NFATC4 NPR1 NTM NTNG2 PLEKHF1 PLEKHG2 PLXNB1 PRKD1 PRKN RACK1 RAP2A RECK RPL35 SAMHD1 SAV1 SORT1 SPTBN4 SSH3 TGFBR3 VEGFC VEGFD WASF2 ZEB1

Column: JCB_202111137_TableS2.xlsx-NAD_Downregulated_genes_GO_BP-Unnamed_49
Genes (60): AGTR1 AMOT AMOTL2 APLN ARHGAP28 ASAP3 ASPA BMPER BTG1 C5 CACNB2 CAT CFL2 COMP DMD EEF2 EEF2K FGF7 HDAC7 IL16 ITGA8 JPH2 LOX LOXL2 MAGI2 MAP2K6 MET MMP28 MYLK NANOS1 NAV3 NEXN NPR1 NTM NTNG1 NTNG2 NTRK2 OPHN1 PBX1 PLEKHA2 PLPP1 PRKG1 PRKN PROS1 PRRX1 RACK1 RAP2A RBFOX2 RPL7 SASH1 SDK1 SPTBN4 SSH2 SSH3 TMEM64 VEGFC VEGFD VIM WASF2 ZNF703

Column: JCB_202111137_TableS2.xlsx-NAD_Downregulated_genes_GO_BP-Unnamed_50
Genes (57): ADGRA2 AGTR1 AMOT ANGPT4 APBB2 ARHGEF10L ARPIN CAV2 CDKN1C CLIP3 COL12A1 DAB2IP EEF2K EFEMP1 ELN EVL FAM107A FAT4 FGFR2 HNMT IL7 KCNK2 LAMB1 LMCD1 LRP4 MAGI2 MET MYLK NANOS1 NPR1 NTNG1 OPHN1 PHB2 PLEKHF1 PLEKHG2 PRKD1 PRKN RAP2A RBMS3 RECK RPL7A RWDD1 SASH1 SCIN SH3RF2 SIX1 SLIT3 SMYD2 SSH2 TGFBR3 TMEM100 TMEM8B TNC TOB2 VEGFC VSIR WASF2

Column: JCB_202111137_TableS2.xlsx-NAD_Downregulated_genes_GO_BP-Unnamed_51
Genes (58): ACVR1C ADGRA2 AMOT AMOTL2 APCDD1 APLN ARHGAP28 ARHGDIB ARPIN ATP2B4 AXIN2 C5 CAMK1D CHRDL1 COL7A1 CRABP2 CSPG4 DAB2IP DOK1 DPYSL3 EEF1A1 EEF2K EHD2 ELN EPDR1 EVL FGF7 FGFR2 FSTL3 GPM6B HDAC5 HGF IFT52 IGFBP3 ITGA8 KCNK2 KCNMA1 LAMA2 LMNA LRP4 MYO10 PLXNB1 PRKD1 PRKN PTX3 RAP2A RPS24 SDK1 SH3RF2 SIX1 SORT1 SPTBN4 SYNE2 SYNPO2 TGFBR3 THRA TSPAN14 VEGFC

Column: JCB_202111137_TableS2.xlsx-NAD_Downregulated_genes_GO_BP-Unnamed_52
Genes (57): ADAMTS1 ADGRA2 AMOTL2 APBB2 ARHGEF10L ATP2B4 AXIN2 BMPER CAV2 COL11A1 COL1A2 CRYAB CSPG4 DAAM2 DAB2IP DIXDC1 DMD DPYSL3 DSTN EEF2 EFNA5 EVL FGFR2 GFRA1 GLUL HDAC5 HDAC7 HGF IGFBP3 LGALS1 MAGI2 MET MYL5 MYL9 MYOF NEXN NFATC4 NTNG2 PALM PDLIM7 PLCD1 PLXNA4 PRKD1 PTH1R RPS8 RTN4RL1 SCUBE1 SFRP4 SIX1 SPTBN4 SSH3 STAT5A SUN2 TENM2 TNC VEGFD VIT

Column: JCB_202111137_TableS2.xlsx-NAD_Downregulated_genes_GO_BP-Unnamed_53
Genes (58): ACVR1C ADM ANXA6 ARPIN ATP2B4 BMPER CALD1 CAMK1D CAV2 CAVIN1 CAVIN3 CHL1 CNN2 COL6A3 COL8A1 DAB2IP DCLK1 DMD EEF2K EFEMP1 EPHB6 FBL HECW2 HGF HSPB7 IDH2 LAMB1 LEP LMNA LOX LOXL1 MAGI2 MMP28 MYLK NAV3 NCAM2 NFATC4 NTNG1 NTRK2 PDLIM7 PLCD3 PLPP1 PRKD1 PRKN RBFOX2 RFLNA RPL27 RWDD1 SDK1 SESN3 SSH2 SYNE2 SYNPO2 UNG VEGFD VIM ZEB1 ZFP36L2

Column: JCB_202111137_TableS2.xlsx-NAD_Downregulated_genes_GO_BP-Unnamed_54
Genes (52): ACVR1C ANGPT4 ATP2B4 CAMK1D CAMK2D CAT CDC42EP5 COL1A2 CRABP2 CSPG4 DAB2IP DMD DPYSL3 DSTN EEF1A1 EEF2K FEZ2 FGF7 FHL1 FRZB GAPDH GHR HGF KANK2 KCNK2 LAMA2 LMNA LRP4 MET MN1 MYLK MYO10 NDST1 NES NPY2R NTM NTNG2 NTRK2 PEAK1 PHB2 PRKN RECK RPL13 SCUBE1 SIX1 SLIT3 SSH3 TENM2 TGFBR3 TNRC6C VCL VEGFC

Column: JCB_202111137_TableS2.xlsx-NAD_Downregulated_genes_GO_BP-Unnamed_55
Genes (53): ADD1 ADGRA2 ADM AKAP12 AMOT AMOTL2 APBB2 ASAP3 ATP2B4 AXIN2 C5 CAT CAV2 CRABP2 CSPG4 DAB2IP EEF2K ELN ENAH FGF7 GAPDH HGF JAM2 LOX LOXL3 LRP4 MATN3 MYORG NANOS1 NCAM2 NDST1 NES NFATC4 NPR1 NTNG1 NTRK2 PLXNA4 PLXND1 PPL PRKD1 RAP2A RECK RPL22 SCIN SIX1 SLIT3 SORT1 SSH2 STAT5A TGFBR3 VIM VIT WWOX

Column: JCB_202111137_TableS2.xlsx-NAD_Downregulated_genes_GO_BP-Unnamed_56
Genes (52): A2M ADD1 ADGRA2 AGTR1 CAMK2D CAPN1 CAV2 CEP70 CHL1 COL5A2 CRIM1 CSPG4 DAB2IP DOCK10 DOK1 EEF2K ELN EVL GLUL GPD1L HDAC5 HDAC7 HGF ITGA9 LMOD1 LOX LTBP2 MAGI2 MGP MYO10 MYOF NRCAM NTRK2 PHB2 PLPP1 PRKAG2 PRKD1 RAP2A RFLNA RPL27A SAMHD1 SASH1 SAV1 SDK1 SIX1 SLIT3 SSH3 SUN2 TMEM100 VEGFC VIM WASF2

Column: JCB_202111137_TableS2.xlsx-NAD_Downregulated_genes_GO_BP-Unnamed_57
Genes (52): AGTR1 ANGPT4 ANGPTL1 ARPIN ATP2B4 BMPER CAVIN3 CDK6 CFL2 COL5A2 DAAM2 DAB2IP DMD DOK1 EEF2K FBN2 FGF7 FGFR2 FLRT3 GFRA1 HDAC7 HGF ISM1 MET MYORG NAV3 NDST1 NPR1 NTRK2 PEAK1 PHB2 PPP1CB PRKD1 PRKN PTH1R PTX3 RBFOX2 RPL34 RRAS RTN4RL1 SAV1 SIX1 SLC44A2 SPTBN4 SSH2 SSH3 SYNE2 SYNE3 TENM2 TGFBR3 VEGFC VEGFD

Column: JCB_202111137_TableS2.xlsx-NAD_Downregulated_genes_GO_BP-Unnamed_58
Genes (49): ACTA2 ADGRA2 ANGPT4 ASPA ATP2B4 BMPER BTG1 CAMK1D CAV2 COL3A1 DAB2IP DOCK11 DPYSL3 EHD2 EPHB6 FBN2 FGF7 FGFR2 FLNB GLUL HDAC5 HGF IFT52 JAM2 JPH2 KCNK2 LOX MAGI2 MDGA1 MET NCAM2 NDST1 NPR1 NTRK2 OPHN1 PHB2 PRKD1 RAP2A RECK RFLNA RPL37 SLIT3 SSH2 TAGLN TGFBR3 TMEM100 TNC VEGFC ZEB1

Column: JCB_202111137_TableS2.xlsx-NAD_Downregulated_genes_GO_BP-Unnamed_59
Genes (49): ADAMTS7 ADGRA2 ADM AGTR1 AMOT AMOTL2 ANGPT4 APBB2 APLN C5 CAPN1 CAV2 CDC42EP5 CNN2 COL1A2 DAB2IP DIXDC1 DOK1 EVL FEZ2 FGFR2 HDAC7 IL7 IMPDH2 ITGA9 LOXL3 LRP4 MET MYOF NAV3 NDNF NDST1 NFATC4 NOP53 NPR1 NTRK2 OPHN1 PBX1 PLEKHG2 PRKN ROR1 RPL37A SCIN SGCD SLC44A2 SPTBN4 TNFRSF11B VEGFD ZNF703

Column: JCB_202111137_TableS2.xlsx-NAD_Downregulated_genes_GO_BP-Unnamed_60
Genes (53): AASS ACVR1C ADAMTS2 ADAMTS7 ADD1 ADGRA2 AMOT ANPEP ARHGAP28 ASAP3 BMPER BTG1 C5 CAMK2D CDC42EP5 CDK6 CDKN1C COL11A1 COL16A1 COL1A2 COL5A2 DPYSL3 ENAH EVL GFRA1 GHR HECW2 HGF LDB2 LIMS2 LOX LOXL2 LRP4 MET MYLK NFATC4 OPHN1 PALM PEBP1 PPL PRKAG2 PRKN PRRX1 RPS11 SASH1 SAV1 SH3RF2 SIX1 SUN2 TGFBR3 VEGFC VIM VSIR

Column: JCB_202111137_TableS2.xlsx-NAD_Downregulated_genes_GO_BP-Unnamed_61
Genes (49): ADAMTS1 ADAMTSL4 ADD1 ADM AGTR1 ANGPT4 APBB2 ARHGEF10L ARPIN AXIN2 C5 CAMK1D CMTM3 DAB2IP EFEMP1 EPHB6 EVL FBN2 FEZ2 FGF7 FGFR2 FSTL3 HDAC7 LEPR LMOD1 LOX LRP4 MDGA1 MET MFAP5 MYORG NANOS1 NES NID1 NTRK2 PALM PDLIM7 PROS1 RAB12 RPS12 RRAS SASH1 SMARCD3 SYNE2 TGFBR3 TNFRSF11B TSPAN8 VEGFD VIM

Column: JCB_202111137_TableS2.xlsx-NAD_Downregulated_genes_GO_BP-Unnamed_62
Genes (47): ADGRA2 AGTR1 BMPER BTG1 CAV2 CFL2 CRABP2 DAAM2 DCLK1 DHRS3 DIXDC1 DPYSL3 ECM2 EEF2K EVL FEZ2 FGF7 FRZB GBP2 HDAC5 HECW2 IGFBP3 KCNK2 LMOD1 LOX LRP4 MAP2K2 MYL9 MYO1C NFATC4 NTRK2 PLXNB1 PRRX1 RBFOX2 RPS18 RRAS SCIN SGCD SH3PXD2A SH3RF2 SYNPO2 TGFBR3 TXN2 VEGFC VIM ZEB1 ZNF703

Column: JCB_202111137_TableS2.xlsx-NAD_Downregulated_genes_GO_BP-Unnamed_63
Genes (49): A2M ACVR1C ADM ALDH1A3 AMOTL2 ANGPT4 APLN ARPIN BTG1 CAMK1D CAV2 CCDC80 CDKN1C CFL2 COL1A2 CPQ CRABP2 DAB2IP DIXDC1 EEF2 EEF2K ELN ENAH FLNB HDAC5 HDAC7 IGFBP3 LEPR LMNA LRFN5 MATN3 MMP28 NEXN PBX1 PDLIM7 PEBP1 PLEKHG2 PRKD1 RACK1 RBFOX2 RFLNA RPS20 SGCD SIDT2 SMARCD3 TGFBR3 TPM4 VEGFC VSIR

Column: JCB_202111137_TableS2.xlsx-NAD_Downregulated_genes_GO_BP-Unnamed_64
Genes (48): ACVR1C ADAMTS7 ANPEP ANXA6 APCDD1 ARHGAP28 ARHGEF10L ARL6IP5 BMPER C5 CRABP2 CSPG4 DAB2IP DCLK1 DPYSL3 DSTN EEF2K EVL FBLN2 FBN2 FLNB HGF IDH2 IGFBP3 LAMB1 LOX LRFN4 PDLIM7 PHB2 PRKD1 PRRX1 RAP2A ROR1 RPS25 RTN4RL1 SASH1 SCIN SCUBE3 SFRP4 SGCD SIX1 SOBP SPON2 SSH3 TGFBR3 TMEM100 VEGFD ZEB1

Column: JCB_202111137_TableS2.xlsx-NAD_Downregulated_genes_GO_BP-Unnamed_65
Genes (51): ACVR1C ADAMTSL4 AGTR1 ALCAM ANGPT4 ANK2 ANPEP ARHGEF10L ARPIN ASPA ASPN BCL2 BMPER C1QTNF1 CAV2 CDKN1C COL21A1 CTDSP1 DAB2IP EIF2D FGFR2 GPD1L HGF HSPB1 IGBP1 IGFBP3 IL7 KANK2 LAMA2 LRIG3 MAGI2 MEIS3 MYLK MYO1C NANOS1 NFATC4 NTRK2 PBX1 PMM1 PRKD1 SASH1 SAV1 SIX1 SSH2 SSH3 STAT5A SYNPO2 TIMP4 TMEM100 TPM2 WASF2

Column: JCB_202111137_TableS2.xlsx-NAD_Downregulated_genes_GO_BP-Unnamed_66
Genes (57): ACTA2 ADM ANGPT4 ANK2 APBB2 APLN BCL2 C5 CAV1 CD248 CDC42EP5 CRYAB CSPG4 DAB2IP DCLK1 DOK1 DPYSL3 DSTN EFEMP1 EIF2D EIF3D ELN EXOC4 FSTL3 HDAC5 HDAC7 HGF IDH2 KANK2 KLF15 MAP2K6 MARCKS MET MYO1C NANOS1 NFATC4 NLGN1 NTRK2 OPHN1 PDE5A PEAR1 PHB2 PLXNA4 PROS1 RBFOX2 RECK RRAS RTN4RL1 SFRP4 SSH2 STAT5A SYNPO2 TGFBR3 TNFRSF11B TSHZ1 WWOX ZFP36L2

Column: JCB_202111137_TableS2.xlsx-NAD_Downregulated_genes_GO_BP-Unnamed_67
Genes (59): ACVR1C ADAMTS1 ADD1 ASPA BCL2 BMPER BTG1 C1QTNF1 C5 CACNA1C CD248 CDKN1C CHL1 COL1A2 CSRP1 CTDSP1 DAB2IP DHRS3 DIXDC1 DOCK10 DSTN EIF2D EIF3D EIF3F EXOC4 FGFR2 FLNA FRZB GFRA1 GPR161 HSPB1 IFT52 KANK2 LEPR LOX LOXL1 LTBP2 MYO1C NANOS1 NTRK2 OPHN1 PHB2 PIK3R1 PODN PRKD1 PTK2B RECK SASH1 SAV1 SLIT3 SORT1 SYNE2 TGFBR3 THRA TNFRSF19 TNRC6C VEGFC ZEB1 ZFP36L2

Column: JCB_202111137_TableS2.xlsx-NAD_Downregulated_genes_GO_BP-Unnamed_68
Genes (56): ADGRA2 ADM AGTR1 APLN ASAP3 ASPN BMPER C5 CAMK2D CAV1 CNOT12 COL11A1 EIF3F EIF3L EPHB6 EVL EXOC4 EYA2 FGFR2 FLNA FRZB GLUL HDAC5 HGF HSPB1 HSPB6 IGBP1 KANK2 LMCD1 LMOD1 LOX MATN3 MET NFATC4 PDE3A PDLIM7 PEAK1 PIK3R1 PLEKHA2 PTK2B RACK1 RBFOX2 RPA1 RRAS SASH1 SCIN SFRP4 SLIT3 SPARCL1 SSH3 STAT5A TGFB1I1 TGFBR3 TNRC6C VEGFC ZFP36L2

Column: JCB_202111137_TableS2.xlsx-NAD_Downregulated_genes_GO_BP-Unnamed_69
Genes (56): ADGRA2 ANGPT1 ANGPT4 ARPIN BCL2 BTF3 BTG1 CAMK1D CAT CD248 CNOT12 COL21A1 CRYAB CYTH3 EIF3G EIF3L ELANE FHL1 FLNA FRZB GPD1L GPHRA GPR161 HDAC7 HECW2 HMCN1 IDH2 ISM1 JAM2 KANK2 LTBP2 MYOF NANOS1 NFATC4 NTRK2 OPHN1 PDE3A PDLIM7 PHB2 PIK3R1 PLEKHG2 PRKN PRRX1 RAD21 RAP2A RBFOX2 RRAS SASH1 SIX1 SSH2 STAT6 TFDP2 TNRC6C VEGFC VEGFD WWOX

Column: JCB_202111137_TableS2.xlsx-NAD_Downregulated_genes_GO_BP-Unnamed_70
Genes (57): ACAN ACVR1C ADM APLN AQP3 ARHGAP28 ATP2B4 BMPER CAMK1D CAMK2D CAMLG CAPN1 CAT CAVIN3 CDC42EP5 CHRDL1 CLDN11 CNOT12 COL5A2 DAB2IP DPYSL3 EIF3G EPHA3 FLNA GBP1 GHR GPR161 HDAC5 HSPB1 ITGA9 JUN KCNK2 LEP LMNA LMOD1 MATN3 MYLK NAV3 NLGN1 PDLIM7 PHB2 PIK3R1 PLCD1 RAD21 RRAS RXRA SGCD SH3RF2 SLIT3 SORT1 SPTBN4 SUN2 SYNE3 TMEM100 VEGFD VIM ZFP36L2

Column: JCB_202111137_TableS2.xlsx-NAD_Downregulated_genes_GO_BP-Unnamed_71
Genes (54): ACAA1 ACTA2 ADAMTS2 ADAMTS7 ADD1 ALDH1A3 ANGPT4 ANXA6 ARHGEF10L C5 CAT CAV1 CDK6 CFL2 COL5A2 CRABP2 DCLK1 DLG2 DOK1 FGFR2 HECW2 HGF HSPB1 IGFBP3 JADE1 JUN LTBP2 MAGI2 MYADM MYLK NAV3 NES NLGN1 PABPC4 PDLIM7 PHB2 PLCD3 PLPP1 PRRX1 RXRA SCIN SH3RF2 STAT5A SYNE2 TFDP2 TGFBR3 TMEM64 TNFRSF19 TNRC6C TRARG1 UBXN1 VCAN VEGFD VIM

Column: JCB_202111137_TableS2.xlsx-NAD_Downregulated_genes_GO_BP-Unnamed_72
Genes (53): ACTB ADAMTS1 ADGRA2 ANGPT1 ANPEP APBB2 APLN BCL2 C5 CNN1 CNOT12 COL21A1 COL5A2 CRABP2 CSPG4 DAB2IP DCLK1 DLG2 EIF3H EVL FBN2 FGFR2 FLNA GFRA1 IGF2BP2 IGFBP3 IL11RA KANK2 LDB2 LMOD1 LTBP2 MDGA1 MFAP5 NES NFATC4 NTRK2 OMD PABPC4 PDE3A PHB2 PLD2 PRKN RFTN1 RXRA SASH1 SCIN SMARCA2 STAT6 SYNPO2 TGFBR3 TMEM100 TOB2 WASF2

Column: JCB_202111137_TableS2.xlsx-NAD_Downregulated_genes_GO_BP-Unnamed_73
Genes (52): ADD1 ADGRA2 AKAP12 ANGPT1 APLN AXIN2 BMPER CFL2 CPQ DAB2IP DOCK10 DPYSL3 EIF3H ELN EPHA3 EPHB6 FGFR2 FLNB GPD1L GPR161 HDAC7 HGF IFT52 IGF2BP2 KANK2 KLF6 LBH LEP LEPR LMO3 LOXL1 MAP4 MET NFASC NFATC4 NFIA NOP53 OPHN1 PHB2 PIK3R1 PRKD1 PTK2B RACK1 RECK SASH1 SFRP4 SH3RF2 SLIT3 TGFB1I1 TMEM100 TNFRSF11B ZNF703

Column: JCB_202111137_TableS2.xlsx-NAD_Downregulated_genes_GO_BP-Unnamed_74
Genes (52): ADM ANGPT4 APLN AXIN2 BCL2 BMPER CAT CAV1 CAVIN3 CDC42EP5 CEP70 CORO1C DAAM2 DIXDC1 DOCK11 ELANE FEZ2 FGFR2 GLUL GPD1L GSN HDAC7 HGF HSPB6 IFT52 IGFBP3 IL17RE JDP2 LBH LEPR LMNA LOX MYADM MYO1C NFATC4 NTRK2 OPHN1 PBX1 PHB2 PPP1CB PRKN RAD21 RASSF9 RBFOX2 RPA1 RRAS SCIN SIDT2 TFDP2 TMEM100 VSIR ZEB1

Column: JCB_202111137_TableS2.xlsx-NAD_Downregulated_genes_GO_BP-Unnamed_75
Genes (52): ACTB ADD1 ADM AGTR1 AMOT ANGPT4 APBB2 APLN BMPER BTG1 C5 CAMK1D CAT CDKN1C CHRDL1 DOK1 ELN ENAH EXOC4 FBN2 FGFR2 GSN HSPB6 IDH2 IFT52 IL17D ISM1 JDP2 LEP LTBP2 MAP4 NANOS1 NFATC4 NTRK2 NUDT16 PBX1 PDLIM7 PHB2 PLEKHG2 PRKN PTK2B RFLNA RTN4RL1 S100A10 SH3RF2 SIDT2 SPON2 THBS1 TIMP4 TMEM100 TNFRSF19 VIM

Column: JCB_202111137_TableS2.xlsx-NAD_Downregulated_genes_GO_BP-Unnamed_76
Genes (49): ACAA1 ADM ALCAM ANGPT4 ARHGAP28 ATP2B4 C5 CMTM3 COL11A1 COL7A1 CRYAB CTDSP1 DHRS3 DOCK10 ELANE FGFR2 HSPB6 IGFBP3 ISM1 LEPR LMOD1 LRRN3 MYLK NFASC NFATC4 NLGN1 NOP53 NUDT16 OPHN1 PABPC4 PCBP4 PDE3A PHB2 PLCD1 PLEKHG2 ROR1 SASH1 SESN3 SIX1 SLIT3 SMARCD3 SSH3 SUN2 TAGLN TNIP1 TRARG1 VEGFC ZEB1 ZFP36L2

Column: JCB_202111137_TableS2.xlsx-NAD_Downregulated_genes_GO_BP-Unnamed_77
Genes (51): ADAMTS7 ADM APBB2 APLN ARHGAP28 ARHGEF10L ASS1 C5 CDKN1C COL5A2 DAAM2 DCLK1 DOK1 EDF1 EFEMP1 FGFR2 GBP1 GPD1L GRIA1 GSN HDAC5 IGF1 IGF2BP2 ISM1 JDP2 MYO10 NANOS1 NFATC4 PCBP4 PEBP1 PHB2 PLCD1 PLCD3 PLEKHG2 PLPP1 PRRX1 RBFOX2 RFTN1 RRAS SASH1 SAV1 SGCD SSH2 SUN2 SYNE2 THBS1 THRA TMEM100 TNIP1 TNRC6C ZYX

Column: JCB_202111137_TableS2.xlsx-NAD_Downregulated_genes_GO_BP-Unnamed_78
Genes (46): ADGRA2 ADM APLN ARHGAP28 ARHGEF10L ASS1 AXIN2 CAVIN3 CDC42EP5 CNOT12 COL5A2 DAB2IP DLG2 DOCK10 DOCK11 ELN EYA2 FBN2 FGF7 FGFR2 FRZB GFRA1 GPM6B HSPB6 INHBB LMNA MAP2K2 MOXD1 MYO1C NANOS1 PHF19 PLCD3 PRKN RRAS S100A10 SASH1 SAV1 SFRP4 SH3D19 SH3RF2 SLIT3 SMARCD3 TNIP1 WASF2 ZEB1 ZFP36L2

Column: JCB_202111137_TableS2.xlsx-NAD_Downregulated_genes_GO_BP-Unnamed_79
Genes (46): A2M ADD1 AMOTL2 ANGPT1 ASPN BTG1 CACNA1C CAMK1D CAMK2D CAT CDC42EP1 CDKN1C DOK1 EFEMP1 EPHB6 EXOC4 FBN2 HDAC7 HECW2 HGF HSPB6 KCNK2 KLF15 LRRN3 MARCKS MET MYO1C NANOS1 NFATC4 NLGN1 OPHN1 PDGFRA PEBP1 PRRX1 RACK1 RBFOX2 RRAS SAV1 SIDT2 SIX1 SYNPO2 TMEM100 TNRC6C UNG ZEB1 ZFP36L2

Column: JCB_202111137_TableS2.xlsx-NAD_Downregulated_genes_GO_BP-Unnamed_80
Genes (47): ACTG1 ADM AKAP12 ALDH1L1 ANPEP APLN AQP3 ASPN BTG1 CAMK1D CAMK2D CAT CRABP2 CTDSP1 DCLK1 DOCK10 EVL EXOC4 FEZ2 FRZB GBP1 GFRA1 GPR161 IGF1 IGFBP3 LMNA LMOD1 MEIS3 NAV3 NES NTRK2 NUDT16 OPHN1 PBX1 PRKN PSMG2 RACK1 RTN4RL1 SNCAIP SNTA1 SYNE3 TMEM100 TNRC6C TPM4 ZEB1 ZFP36L2 ZYX

Column: JCB_202111137_TableS2.xlsx-NAD_Downregulated_genes_GO_BP-Unnamed_81
Genes (43): ACVR1C AKAP12 AMOT AQP3 ARPIN ATP10A CAMK1D CAT CDHR3 CDKN1C CFL2 DLG2 DSTN ENAH EPHB6 FBN2 HAS2 IFT52 IGBP1 KCND3 LEPR MECOM PCBP4 PGM5 PHB2 PHF19 PLCD1 PRRX1 RACK1 RBFOX2 RNF144B SAV1 SETMAR SH3RF2 SORT1 STAT5A STAT6 TMEM64 TNRC6C TRARG1 UBXN1 VEGFC VIM

Column: JCB_202111137_TableS2.xlsx-NAD_Downregulated_genes_GO_BP-Unnamed_82
Genes (43): ACAA1 ADAMTS7 ANGPT1 APLN ASPN CAMK1D CAT COL5A2 CRYAB DAAM2 DPYSL3 FEZ2 FGFR2 GFRA1 HDAC5 HECW2 HSPB6 KLF15 LGALS1 LMO3 MYOF NAV3 PABPC4 PHB2 PLCD3 PLPP3 RACK1 RFTN1 SAMHD1 SCIN SETMAR SFRP4 SLIT3 SORT1 SSH3 SUN2 TFDP2 TNXB TOB2 TPM2 TPT1 VIM ZEB1

Column: JCB_202111137_TableS2.xlsx-NAD_Downregulated_genes_GO_BP-Unnamed_83
Genes (43): ADAMTSL4 ALDH1A3 CAMK2D CHRDL1 CRABP2 DIXDC1 DOK1 ENAH EPHB6 FRZB GHR HNMT IGF2BP2 IGFBP3 ISM1 KIF7 LEP LEPR LTBP2 MARCKS MMP28 MXRA8 NFATC4 NOP53 OPHN1 PABPC4 PDE3A PHB2 RFLNA SFRP4 SMYD2 SORBS3 SPTBN4 SSH2 STAT5B SYNE2 SYNE3 THRA TIMP4 TNFRSF11B TSPAN8 VEGFD VIM

Column: JCB_202111137_TableS2.xlsx-NAD_Downregulated_genes_GO_BP-Unnamed_84
Genes (44): ADAMTSL4 AKAP12 APBB2 ASAP3 ASPN ASS1 AXIN2 CAMK1D CDHR3 CNN2 COL11A1 CRYAB DAB2IP DMD FGF7 FGFR2 FLNB FRZB GFRA1 GPD1L HSPB6 IGBP1 IGF2BP2 JADE1 KCNK2 MAP2K2 MAP2K6 MAP4 NOP53 PABPC4 PDE1A PLCD1 PLEKHG2 PRKN RACK1 ROR1 RPA1 SCIN SCUBE1 SESN3 SFRP4 TRARG1 VCL WWOX

Column: JCB_202111137_TableS2.xlsx-NAD_Downregulated_genes_GO_BP-Unnamed_85
Genes (44): AMOTL2 ARHGAP28 ASPN CAVIN3 CDC42EP5 CDKN1C COL5A2 DCTN2 DMD DOCK10 EHD2 EPHB6 FGFR2 GHR GPM6B IGBP1 IGF2BP2 IGFBP3 IL16 IL17D INHBB ISM1 LGALS1 LOXL1 MGP MYO1D NES NFATC4 PCSK5 PDE7B PFDN5 PLCD3 PRKN PRRX1 RASSF9 RFTN1 RTN4RL1 SCUBE1 SH3RF2 SIDT2 SSH3 STAT6 THRA WWOX

Column: JCB_202111137_TableS2.xlsx-NAD_Downregulated_genes_GO_BP-Unnamed_86
Genes (43): ACAN ACVR1C ADM ALDH1L1 APLN ARHGEF10L CACNB2 CAPN1 CAVIN3 CLIP3 CNN1 CNTNAP1 COL5A2 CTDSP1 ECPAS EVL FBN2 FEZ2 GAPDH KCNMA1 LMNA MXRA8 MYORG NFATC4 NPTXR NUDT1 NUDT16 PCSK5 PEBP1 PHB2 PLCD1 RBFOX2 RPA1 SCUBE1 SFRP4 SSH2 STAT6 THRA TMEM100 TMEM64 UBXN1 VIM WWOX

Column: JCB_202111137_TableS2.xlsx-NAD_Downregulated_genes_GO_BP-Unnamed_87
Genes (42): ADD1 ADM ARL6IP5 ARPIN CAMK2D CDC42EP5 CDKN1C CNTNAP1 CNTNAP2 CORO2B CRIM1 DMD ENAH FBN2 FBXL7 FHL1 FRZB GAPDH GPR161 IFT52 JPH2 KLF15 NAV3 NOP53 NUDT4 PCBP4 PDE3A PLCD3 PRKAG2 PRRX1 RAD21 RAP2A SFRP4 SIX1 SORT1 STAT5A SYNPO2 TXN2 UNG VCAN WARS2 ZEB1

Column: JCB_202111137_TableS2.xlsx-NAD_Downregulated_genes_GO_BP-Unnamed_88
Genes (43): ADAMTS2 ADD1 ALDH1A3 ANGPTL1 CAMK1D CDKN1C CNTNAP2 DAAM2 DCLK1 DPYSL3 EEF2K FBLN5 FRZB GBP2 HECW2 IGBP1 KCTD10 LDB2 LGI4 LMO3 MAP2K6 MECOM NUDT11 OMD OPHN1 PBX1 PCSK5 PDE3A PHB2 PRRX1 RAB12 SCUBE3 SETMAR SH3PXD2A SMARCD3 SMYD2 SOBP SPECC1 SPTBN4 SSH3 TMEM64 TPM4 WARS2

Column: JCB_202111137_TableS2.xlsx-NAD_Downregulated_genes_GO_BP-Unnamed_89
Genes (39): A2M ALDH1A3 ALDH6A1 APCDD1 CAMK2D CDKN1C CILK1 CRABP2 CRYAB CSPG4 DAB2IP DIXDC1 DSTN EEF2 EEF2K FBLN5 GAPDH HECW2 KCNMA1 KLF15 LBH LMO3 LMOD1 LRIG3 MAGI2 MAP2K6 MUC1 MYO1C NOP53 PDE3A PODN RFLNA ROR1 SMARCD3 SSH2 SUN2 TMEM100 WWOX ZEB1

Column: JCB_202111137_TableS2.xlsx-NAD_Downregulated_genes_GO_BP-Unnamed_90
Genes (42): ADAMTS7 APLN ASAP3 CAVIN1 CDC42EP5 CDKN1C CFL2 CILK1 COMP EEF2 EXOC4 FGFR2 GPX3 HGF HSD17B11 HSPG2 JDP2 LBH LMO3 MAP4 METRNL MYOF NANOS1 PBX1 PRKN ROR1 RWDD1 SCUBE3 SFRP4 SLIT3 SNTA1 SORT1 SYNE2 TBC1D22A THRA TMEM100 TNFRSF19 TPM2 TSHZ1 WARS2 WASF2 WWOX

Column: JCB_202111137_TableS2.xlsx-NAD_Downregulated_genes_GO_BP-Unnamed_91
Genes (37): CACNA1C CHRDL1 COL8A1 DOK1 DYNC1I2 EEF1A1 EEF2K EHD2 EYA2 FGFR2 FRZB GHR IGBP1 KCND3 LBH LEPR LMNA MAP1LC3A MARCKS MET NFATC4 NTRK2 PDE3A PDLIM7 PRELP RACK1 RCAN2 RNF144B RWDD1 SAV1 SFRP4 SORT1 THRA TOX UNC93B1 ZEB1 ZFP36L2
